Source: Rummagene, which extracts columns of genes from supplementary tables. Genes are given as human symbols even where the study used another organism, and not in the table's order.

Genes (18): RAB27A, PRF1, CD70, LYST, UNC13D, ITK, STX11, XIAP, CTPS1, RASGRP1, AP3B1, ZNFX1, SH2D1A, MAGT1, NLRC4, CD27, CDC42, STXBP2
Column: fimmu-14-1210041.pdf-1-Gene

Paper: PMC10324660
